Paper: PMC10999593 (part 3 of 4)
Source: Rummagene, which extracts columns of genes from supplementary tables. Genes are given as human symbols even where the study used another organism, and not in the table's order.

Column: Table_5.xlsx-Supplemental_Table_S5-Unnamed_11
Genes (2368): ABLIM3, BRD8, PCGF3, NATD1, GABARAPL1, MAP7D1, GALNT1, ANKLE1, ZBTB38, TTC38, SLC15A3, CPEB4, ITCH, ING2, GPM6A, THADA, LACC1, PCGF5, NREP, PLAA, TUSC3, ZC3H3, CAPN14, HDLBP, ANKRD9, CANX, EPHB3, TMF1, RUVBL2, TGFBR1, TRAFD1, TENT5C, APLP2, MCCC1, ZNF445, RFC1, RAB23, SNX5, KLF3, FOSL1, TRIM26, CYTH3, KLHL9, IFIT1, KDM1B, YTHDC1, ZNF436, ZNF880, LTA4H, FGF11, SMIM14, TBL3, ITPRID2, PGGT1B, HDAC9, RTP4, NEDD9, RPL24, ACVR2B, PPP2R5C, PRSS3, IMP4, PTPN4, CYP2R1, GCOM1, CUL3, SRGAP3, STK17B, LPGAT1, GRIN3B, PSMB10, SRA1, ATP6V1D, PLEKHA5, NKX3-1, SET, ADD3, MIOS, H2BC17, GPATCH2L, STON2, ANKFY1, PLS3, USP16, ARL6IP1, CHMP3, MT2A, HAS2, SRPK2, IFNL2, ZNF362, ANKRD13A, DHX58, MBD4, ERGIC2, DCTPP1, PSMB3, PHF20, HCAR2, STC1, LRPPRC, HSPA6, EGLN1, CDR2, FILIP1L, CBL, HDAC1, API5, SNRPB, PDK3, RABGAP1, ZC3H14, GIT2, ZNF121, ZC3H12C, TMEM184C, PPM1K, TNFSF10, COPB1, PPP4R3B, PARP14, UFL1, MYD88, HBP1, RASGRP3, DEPP1, CYB5R2, TRPS1, NIPAL4, SLFN5, ZDHHC14, TPM1, FIZ1, LARGE2, PAFAH1B2, RAD50, H2BC14, GRK6, DNAL1, SMAD3, SLC26A2, SPECC1, FLRT2, IRF9, TMCC2, GSTP1, ZMAT3, FDFT1, TRAPPC2L, CIAPIN1, PIGN, HECA, KIF13A, CPNE3, FIRRM, VPS50, NACC2, MCC, GSKIP, ZNF26, PIGK, ZNF675, RPP14, SLK, ABHD17C, TSLIG2, RHOQ, TMED7, PLSCR1, CPD, FKBP9, GPR157, MPHOSPH9, CDK8, RNF168, SIK1, ANTXR2, UBE2L6, KLF13, CD274, OXR1, PAIP2B, PAIP1, CCNT1, CEACAM6, HOOK1, TOR1AIP2, SERTAD3, OPA1, FGFR1OP2, PLEKHA4, PSMA6, BRWD1, ZFP90, SERPINB9, FZD1, DNAH12, TRIM59, MTM1, CXCL11, LAP3, CAPN7, NAPRT, RMI2, MDN1, APOBEC3G, RBMS2, RBCK1, B4GALT2, SLMAP, SLC22A23, TRIO, ZFP30, ERRFI1, BOLA2, ITGB8, RTN4RL1, YAP1, IVL, PELI1, FKBP4, SERPINB5, SAXO6, BTG2, BLTP1, SF3B1, TCHP, STRN, LRP2, UBXN2A, IFT27, HGH1, SLC2A13, ZNF724, ESYT2, ZNF658, TMEM168, ELOVL4, EXOC7, RASA1, EHMT1, ZNF639, LAMP3, HSPA4, RAB21, FGF13, KRT81, PHC2, CDC50A, TMEM164, LMO2, RRAD, BTBD7, PEX13, FBXW2, ID1, G3BP2, ELL2, HEPHL1, DCTN4, VPS41, ARHGAP23, SPATS2, PARP15, RRP12, SORT1, AFTPH, SQOR, GBP1, EIF3A, DOP1A, PPL, ZNF486, TMEM245, TFCP2L1, ZFYVE1, GNA13, SAMTOR, GNPDA2, PPIP5K2, ZC3H12A, DACT3, FAM171A1, SPIDR, RPS13, PDPK1, F2R, ZNF281, CAPZA1, SH3KBP1, SLAIN2, PHKB, ATP11B, ATL3, APOL1, MARCHF8, NIPAL3, LTO1, YPEL2, VCAN, PSME1, DCAF6, KRT18, CXXC5, FGD3, H1-5, TP53AIP1, NUAK1, DDX56, PARL, PTEN, SERINC3, DOK4, HPS1, LRBA, RPL10, GPATCH11, ZYG11B, HMGN1, GDAP1, ZNF581, FBXL3, LYPLA2, XPOT, ALS2, PABPC1, LPAR3, GOLGA5, UCK2, IDE, RNF139, GNAI1, FBXO3, NACC1, PRKACB, CPSF2, PAQR7, PLXNB2, RAB6A, ZNF225, KANK1, ZNF790, TRIM2, PRR15L, ZNF699, SNTB2, USP7, SLC35F5, FAM199X, CNOT7, GALNT7, SUDS3, GMPR, ANO6, ADGRL2, ZNF736, CCSAP, LYRM2, RMND5A, HACD2, CNOT8, FEM1B, PSD3, TGFB2, DNAJB2, DNASE1L1, INPP4B, RAB5A, TSPO, FADS1, NME6, HMGCR, POMT1, NAA50, KIF1B, ETFA, DUSP10, STXBP5, SNAPC1, GPCPD1, PDLIM5, CCNA1, HES2, PLAUR, FKBP10, NT5C3A, BAG3, H3C4, TRIM37, TMEM167A, RDX, RABEP1, H2AC4, APLN, EGLN3, VMP1, FAM171A2, ARHGEF28, RPS6KB1, AMBRA1, ARL8B, ZNF148, RELB, TNF, PJA2, KLC1, ARL5A, ZNF791, COL16A1, YME1L1, SCN4B, RPL8, ALCAM, DMAP1, ZWILCH, PIK3R3, RAP2A, CDH16, RBM43, NDUFA9, SP110, DIP2A, COASY, CIMAP1B, OSBPL9, TWF1, ARAF, PML, IWS1, GOPC, SLC22A15, KIF2A, AP5B1, MEIS2, MTR, ARSD, NAB2, ELOVL1, PPP6R3, PRSS23, KCTD20, ZFYVE26, CFAP97, DR1, OS9, TBC1D8, TGOLN2, NRDC, TNFSF9, FAABTP, MPDU1, FUS, LGALS3BP, APP, TNFAIP3, DTX3L, RNGTT, KLHL7, IFITM2, PYGL, IFI27, SOX4, RIMS2, MYH10, SLC35B4, TBC1D1, RNF19A, WARS1, CRNKL1, PTGR3, SUMF1, IRAK2, CNTN1, SYNC, CHD3, PLEKHF2, EFNA4, TMED10, SRSF10, MATR3, PLA2R1, H2AC20, PCSK5, GBP3, SPCS3, H1-4, LONP2, CCND2, TINAGL1, SOS2, CRYBG3, MPZL3, SNX14, GLRX2, CS, DVL2, LMLN, H3C14, INKA2, EPSTI1, TMX3, HSF2BP, CMAS, DHX30, S1PR3, CCL20, APOBEC3B, HBS1L, KRT75, MKRN2, FGD4, SGMS2, NCOA3, PTGES3, TMEM41B, RPL27A, RND3, H2AC16, ASAH1, MXI1, ARFGEF1, BCL2L13, CSRP2, UBA1, DENND11, EHF, MRC1, FDPS, DUSP3, HLA-A, PPP1R14C, CEBPZOS, ABHD10, IPO7, BMP2, PRICKLE2, MSI2, GBP5, IFIT2, SPTBN5, UBR1, CELF1, PDS5A, PBRM1, TMPRSS11E, CAB39, MKRN1, EIF2AK2, HSH2D, SAMD8, RRM2B, H2BC3, ATP10D, PSMC1, KRT14, BNIP3, CLCA2, ZMYM1, NAB1, GPAM, MALT1, ZSCAN29, PLEKHA1, IDH1, ZFX, LMO7, SERINC1, MYOF, ARPIN, ARID3A, TMEM68, P4HA1, MANBA, SWAP70, CCPG1, ARGLU1, STMN1, CSF1, MTURN, ATAD3B, INPP5F, CLIP2, BORCS6, H3C8, SRP19, DCAF16, GNAI3, NOL6, TRIM38, SIAE, SPINK1, HSD17B4, RABGAP1L, MLKL, MT1X, MEX3D, CALU, CXCL8, GPN2, FBXW7, H2BC13, NFATC4, NECAP2, NUP58, NECTIN4, NR3C1, ZNF638, SNX13, GRSF1, TREM2, ZNF701, IFI16, CA12, ZBED2, STX2, ZC3HAV1, NECTIN2, SOCS1, SEC31A, ZNF766, TPP2, TAP2, DPP8, UEVLD, VPS4B, H3C12, RSBN1, TSC22D1, GLIPR1, H3C1, ENO2, DDX60, VPS13D, RSRC2, PARP10, ZBED4, EXOC5, PCYT1B, CASP7, INSIG2, CTNNAL1, PSMF1, JADE2, BTBD10, DHX34, PRKD2, LRRFIP2, BNIP2, TIGAR, SEPSECS, PTPN13, INPP5D, IL6R, PRKAA1, ERCC5, ENTPD4, MYO5A, GABPA, TFPI, TIMP1, HAX1, DCTN5, RRAS2, GARIN1A, SPTSSA, RNF13, DAB2IP, PLEKHA8, HSPA1A, ADAM9, NMRK1, MBNL1, TRIM69, PRKCA, MRPL17, CHEK1, KCTD11, CBR4, PGM2, RICTOR, FOXN2, MTERF1, MRPL32, NEBL, RNF128, VTA1, KITLG, PCM1, INTS2, ZNF395, SLC39A10, ARHGEF3, THSD1, TMEM65, ACSL1, MARCHF7, ANXA8, PTPN2, KIAA1217, SPRR2D, PDXDC1, MRPL52, ZNF562, ZFR, SGTB, PHACTR3, RNF6, FRMD8, RPRD1A, PDE4DIP, IL15RA, EIF4G2, AKT2, RARS1, POF1B, MRAP2, MELTF, EMG1, DNAJC21, CMTM4, MTDH, RBM4B, TCF23, HDX, FLRT3, ZNF280D, ENOPH1, TCEAL3, NMI, PABPC4, SMARCA2, TUBA1A, TAGLN2, PYGM, OAS1, ZNF407, SP140L, LMBRD1, AOX1, LRIG3, GATD1, IFNL1, ZNF700, SNX30, TSN, CPT2, NIPAL2, ACTG1, APAF1, RNF20, RPS7, CHST3, H2AC7, STAT1, FER1L6, ELP1, CEP350, NEK9, RIOK1, AGR2, SAMD9L, ACSL4, URI1, IBTK, GPRC5A, CDR2L, MED17, TDRD3, BICDL1, STOX2, TCOF1, SEMA6D, ADAM10, SLX4IP, CYP1B1, ZNF606, CYP2J2, BAZ1B, CMTR2, RNF144A, SYNPO2, SLC30A6, CDCP1, DMRTA1, KRT17, SERPINB2, EIF4A2, ATG5, CASP4, AGPAT5, VPS8, SIKE1, FBXL18, DNAJC7, BPNT1, RRP7A, LIMA1, PCYT1A, CCNL2, APOL2, SLC33A1, TATDN2, CAND1, PFKFB4, ST13, SMPD4, ATP6AP2, MVD, POLR2F, PUS10, CTDSPL, ETS2, NPAT, CIRBP, ZBP1, DBP, TCAF1, ZNF449, PAFAH1B1, TOP2A, MAP3K20, NAPA, LPIN3, WEE1, TTLL10, MRPL22, GAB1, ALDOC, CMPK1, DNAJB1, MEX3C, THAP12, TRMT1L, TRIM21, BECN1, TNC, BASP1, PRKCI, HSP90B1, ITGAX, ZMYM6, OXSR1, EXOSC4, RBMX, PARP12, DUSP4, KDM2A, CFAP20DC, RGS2, AUH, ARRDC4, ROCK1, ZNF426, MTIF2, RPL15, RCOR2, PTPA, RAB11FIP1, MRPL20, KATNAL1, IRF2, RIOK2, ADAM8, CD46, KBTBD8, NOCT, SLC35E1, SCD5, AZI2, IKZF2, IL1B, EML6, INSIG1, SAMD4A, LAMP2, H2BC18, NMNAT1, DSP, SLC2A1, YPEL3, RTF1, CTNNB1, DSG3, UBA7, HPF1, TOMM20, NLRC5, HMGCS1, MVB12A, UBB, MECOM, SBF2, BCL3, ZNF532, PPP1R10, DDX3Y, CDK14, COL7A1, H2AC21, FYB1, FPGT, WDFY1, WDR11, KPNB1, SBNO1, SENP5, CTNNBIP1, ARHGEF12, PRPF40A, ACO1, HBEGF, POGLUT3, DNAJB9, IFITM3, PATL2, RNF217, SERPINF2, AK3, G3BP1, CGAS, TMEM45A, NDUFS7, COPB2, CH25H, GABRE, SSU72, NEB, DDX50, MNMIP1, VEGFC, TDRD7, BZW1, ATMIN, RAB40B, TMEM167B, CRK, SETD3, TOMM7, H1-3, LEO1, STAG1, PCSK9, CX3CL1, AP5M1, STK4, SEMA3C, STK3, SPTLC1, NTMT1, GINS3, CLIP4, CCAR1, BICD2, ADAR, CPSF6, TPR, SESN3, TTBK2, AZIN1, DGKA, HSPA1B, ZNF337, NBPF20, RANBP6, H2AC12, CDC7, RNASEL, TENM2, PIBF1, CRBN, SNCA, PARP8, ZNF440, MYBBP1A, CD151, ORAI2, DUSP11, IL11, SOCS3, RASSF7, ITGB6, SPATA7, MAST1, AUP1, EFNA3, PANK1, MX2, ICAM1, SPATS1, TMBIM6, SARAF, ZNF146, ZFP36L1, CERCAM, HMGB3, NDEL1, CHID1, H2BC12L, SBSN, NFE2L1, FBXO11, H2BC11, NAA30, HSPD1, PAX9, WDR44, ENAH, SLC8B1, MORF4L1, IFI44, TMEM263, DIPK2A, PSME2, MEX3B, ZBTB42, TMX2, BORCS8, CTSV, SCO2, SLC38A1, ZNF518B, H4C6, SFT2D3, SLC30A5, APOL6, PCK2, PANK3, EHD4, NXPE3, RPL13A, PSME3, HNRNPUL1, TMEM135, GOLIM4, BDH2, KIFAP3, MIMS1, SEC14L1, OGA, ANKRA2, SMAD5, BCKDHB, IRF1, MAP3K1, RTL6, MAPK8IP3, EPN2, CCDC47, ATP5MG, NFKBIZ, MYH3, RPL18A, SMG1, KCTD14, NCKAP1, SLC44A3, ZCCHC7, RNF187, ZNFX1, EHHADH, RAB44, FADS3, BNC1, TMEM109, ZNF627, NOMO2, LSS, BTN3A1, REEP5, ACBD3, RNF19B, FNDC3B, TGFBI, SLC25A3, KCNK6, TMEM107, SH3GLB2, CAMSAP2, DNAJC3, ZNF18, HLA-E, INPP5B, PERP, H4C9, COMP, HES4, KIF1C, C3AR1, RBM39, CXCL3, CYB5D2, LSM2, PIM1, COL4A5, EFCAB3, FADS2, GRWD1, MVK, CREBZF, H2AC15, NTN4, CXCL1, ANKZF1, CASP10, DNM1L, ARHGAP22, EDC3, ARSI, LIMK2, ALDH6A1, ATL2, LPIN2, MDK, AKIRIN1, ZNF614, SIRT7, PARD6G, CLIP1, PRPF38B, SLC25A37, MASTL, KANK4, SENP8, AP1G1, NFIL3, EML4, UBA6, MTMR9, HUS1, CSNK1A1, COL6A1, ZC3H15, NRBF2, DAAM1, MX1, EMB, ATAD1, HECTD1, CHAF1B, CLPB, MACIR, STX6, ITGA4, APOBEC3F, NT5E, MFN1, CLDN7, ASPH, CYBRD1, ZC3H8, TTC28, HERPUD1, CDH13, ZDHHC8, GLUL, FAP, UBXN7, TCEA1, FBXO45, PKIA, EVI5L, PUM1, TRIM24, SLC12A7, THEMIS2, SYAP1, UBE2Q2, LMAN1, SNAI2, MTSS1, JMY, RBL2, MYO6, CLPTM1, NSUN2, IVNS1ABP, EFCAB8, LNPEP, DSC2, RALGPS2, ZKSCAN1, PHF11, RAB1A, GCC1, ADPRS, THUMPD1, OTUD1, ZDHHC17, ERCC4, NBPF14, SLC25A51, ACOX1, TTC3, DYRK1A, HLA-F, PLCH2, RNF144B, TSC1, CEP250, TARS3, NRP1, C5orf63, DMD, IRF7, AMMECR1, ZNF749, ARL1, DDHD2, SOD2, H3C3, CAST, OGFOD3, RPL9, MTHFR, PBXIP1, ALS2CL, WNK1, BBS7, ZBTB43, BCL10, DESI2, RSRC1, MOV10, AP3M1, BTBD1, EHD3, CYP51A1, FBXO28, MTPN, IFNL3, H2AC11, C8orf48, TPMT, GCLC, DCXR, SVIL, WSB1, SPRY2, MYO1D, ATG9A, MRFAP1L1, RIOK3, SLC9D1, PDZD8, ARMC1, ITPR2, GABPB2, PICALM, BACH1, WBP1, VGLL4, ZNF468, KRAS, SNX19, H2BC9, NCBP2, IRAG1, TAF1D, NINL, TIMM8B, RPS15A, TRIM23, OTULIN, BTC, HTRA1, NCCRP1, TMEM106A, SSR3, GNPTAB, PDLIM1, CKAP5, PLAAT4, ANKEF1, FAM161B, DYNLT1, ETAA1, CRCP, GBE1, ABCD3, MNAT1, CERK, PKMYT1, MYOM3, RABL3, RPL29, GLA, RAB7B, G2E3, ZNF583, OXCT1, CDYL2, ABCA5, KLHDC8B, ST3GAL5, SCP2, FAM114A1, GLCE, ERO1A, H2AC8, SAMD9, EXOC1, ZNF823, GNAL, SPTLC2, KLHL36, IFI44L, PAICS, IFI6, GJA1, C17orf67, ZNF37A, TRIM13, ITFG1, RUFY2, VHL, MMUT, AP3D1, TBCEL, MTAP, CYP2U1, CCNG1, CSE1L, RNF141, IFIT3, POFUT4, MRPL9, TMEM86A, MSANTD4, MBOAT2, CXCL9, IFNB1, COPS7B, TANK, SMARCA1, NLN, ZNF397, BOLA2B, GNB4, ETS1, SOCS6, RANBP9, SAP18, CMIP, TNKS, CDKN2B, MACC1, H3C7, KCTD7, ZMYM2, SRD5A3, LTBP1, BRAF, ERAL1, KDM5C, CCDC66, LNPK, SERPINH1, CNTRL, TNFSF13B, PHAX, JPT1, UROS, CDT1, LRIF1, GALNT11, TCN1, OTUD6B, SSC4D, RIT1, PRRG4, ORMDL3, IFITM1, KCNS3, ACACA, TNRC6A, MEGF9, POPDC1, DYNC1I2, ATG12, BCAP29, KRT7, GAN, PRXL2A, LAMB1, AP3S1, SCLT1, LDB1, B3GNT7, ERCC6, PRNP, PLEKHA6, SIRT1, FXR1, THAP3, MDM2, SLC37A2, TBC1D14, RBFOX2, IRAK1BP1, SPIRE1, NPAP1, IL15, RIN1, SACK1F, POU2F2, PATL1, OGT, KRT15, MLLT3, WAC, PRRC2A, USO1, CAMTA2, PPP1R3B, ARL14, TNIP1, ZBTB1, TBC1D5, GGNBP2, DDX6, RAB10, BST2, BCL2A1, FBXO9, QSOX1, PPM1A, NUCKS1, INTS6, HELZ2, TNFRSF10D, GRAMD1B, USP8, GBP4, RYK, C14orf132, ATRN, CLTC, EPN3, HS3ST1, ASAP3, EPRS1, NDUFS1, NDRG1, CSNK2A1, SEMA4B, KAT2B, DYM, DST, CCDC134, TSPAN3, BCL2L2, CAV1, AFF4, FN1, ZBTB8A, ACTN1, PDK1, VIRMA, ZNF229, EIF5A, ARID5B, MSH4, CDC42, TMOD3, SIK2, SECTM1, ZNF740, SKAP2, WDR47, BPTF, HCAR3, FBXO39, APPL2, ANKRD37, TRIM34, TAF13, TVP23C, STAT2, PPP1CB, PTPN11, PRSS12, TCAF2, ACAT2, CYB561D2, ANKRD12, YRDC, PLK2, ANKLE2, MYO1B, FHIP2A, STARD5, SRM, RPAP2, ZFAND5, PADI1, OAS3, PROM2, CD68, DAP3, TENT5A, VPS35, PRMT2, U2SURP, TAF1B, P4HA2, PIKFYVE, RLF, RPUSD4, PKD1L1, PLAG1, TRIM47, EXTL2, KDELR2, SCAMP1, DDX39B, ZDBF2, CLEC16A, ELP2, TRIM25, ZNF254, BMP2K, FNDC7, SLU7, MKNK2, GRHL3, A2ML1, BNIP3L, PHC3, EIF4A1, DIS3, CLUH, PALM, DNAH10, PSMC2, MTCL2, SAMHD1, EEFSEC, PWWP2A, CNOT1, PHF14, LEMD3, NT5DC1, LYN, CSRNP1, LIAS, FBXW10B, YIPF5, SKIC3, UNC93B1, CLASP2, TP53INP1, R3HCC1L, PGBD5, SEMA7A, SNX33, P2RY1, SYF2, TFDP2, PTGS2, COG6, KDM3A, MCM7, GALNT5, IDI1, SPIN1, ATP11C, SERPINE2, DHRS3, ABCA12, RAB43, MRE11, PMEPA1, USP39, SLC27A1, RALA, PITPNM3, RPS14, EFCAB12, ASB1, TMEM140, TMOD2, NUDT4, NAF1, RCAN3, TRAPPC6B, SQLE, GPSM2, FBXO33, RAB27B, PSMB8, CLIC4, ZNF750, CREBL2, ISG15, SLC35D1, CD24, RCN2, HSPA4L, ZNF451, SLC37A1, GSK3B, CPE, KTN1, PRKAR1A, CDS2, RNF38, MYCL, METTL8, HIPK3, PMAIP1, MAPK6, APOOL, GGCT, GLS, FAM8A1, ZBED5, SENP6, GTPBP1, PRKX, SSX2IP, IFT54, TAP1, XAF1, FNBP1L, SMIM7, RSRP1, COL17A1, RASSF6, SLC25A16, RLIM, NISCH, FKBP14, CDC37, LTN1, PARP9, KLHL27, MAF, HMGB1, RALBP1, AGPS, ZBTB41, ADGRA3, CCDC8, AP4E1, ARLN, ZFP1, PRKAB2, C1R, TDG, CLPX, SURF6, CBR3, USP18, MTFR1, KIF3B, CCDC86, SCEL, DNAJA1, CLINT1, MPLKIP, TUBA4A, TMEM201, DDN, STOML1, ZNF510, SCARB1, GCA, RPS24, SLC11A2, DAGLA, EFHC1, DPYSL2, PARN, FXYD3, IGFBP3, C18orf21, IGF2, CUL4A, ZNF286A, TIGD2, VGLL3, FKTN, THSD4, KMT5B, WIPI1, LIPA, RNF122, NCOA7, TCP11L2, RDH14, HAUS7, ANK3, CNIH1, H2BC21, CERS6, MSMO1, CRIM1, ZNF84, MET, RPL36, PDZD2, WDR4, TMTC3, MYBL2, TREX1, MAGI3, FAT4, TFRC, DGCR8, ORAI3, ZNF354A, ZNF605, ECI1, YWHAZ, DENND4C, TRANK1, CMTM6, IL17RC, TRAPPC11, RAP2B, MSRB3, RIMS3, NCK1, SCRN1, F2RL1, HERC1, GNG12, IFI35, DIXDC1, PCYOX1, TARDBP, PLOD2, IDH3A, AKAP9, MAGT1, IFIH1, MSL3, LDHA, CHIC2, SACK1A, EIF6, LOX, LHFPL6, ZFP28, POMGNT2, HEXB, ITGB1, STX11, CSKMT, KLHL24, TERF2IP, AVL9, CLDN12, PXDN, FIG4, H4C14, C18orf32, CA2, SUN1, DDX39A, CD59, TTC21B, MDM4, PGF, LAMA3, SNRNP70, FNIP1, CLIC3, DYNC1LI2, RREB1, TAX1BP1, RIGI, TNFRSF10A, SLC25A28, PDCD4, HLA-B, SLC25A24, RIC1, IARS2, RIPK3, CXCL10, SUCLG2, FZD6, LZIC, ZNF264, FCRLA, PHKG2, COIL, NIPSNAP2, SSR2, AKR1C2, UBA52, RABGEF1, AHSA1, SPG11, BLTP3A, PSMB9, TMEM47, GOSR2, PAG1, KIDINS220, RAB31, RNF145, UPP1, IMPACT, ETV7, DDX60L, KAT2A, CAPN1, SMAD2, OASL, LSM14B, PTBP3, MOCOS, SH3BGRL2, SLC39A6, AGO4, H3C10, GIMAP2, TRIM22, ASCC3, TBC1D23, NEURL1B, PFKFB2, ARHGAP35, LARS1, NOP53, USP46, IER2, UBXN2B, MAN1A2, FBXO21, ITGA6, KRT5, CXCL16, H4C11, EIF4B, MICB, PADI3, PATJ, GID4, RAB7A, IRF3, GTPBP2, PPFIA4, RBBP8NL, GSPT1, PCNX4, TASOR, MOSPD1, HEATR5A, FBXO6, ERMP1, SLC4A3, IL1A, CXCL2, TBX18, RSAD2, RCOR1, SACK1B, ARHGEF37, CMPK2, H2AC18, LSM14A, H4C3, KLHL20, TRAK1, ZFTA, WDR41, SOCS7, DYRK2, PIK3IP1, HMGA1, SAT1, ATP6V0B, ACAP2, PHF3, SPOCD1, NBPF10, CASP3, SOX6, MAN2A2, FAM168B, MOSPD2, SH3BGRL, POLR3H, PLCXD2, KDM5B, ERBIN, PPP1R2, NADK, RMDN1, EPB41L4B, CALM2, LIF, CLCN3, LBH, ERVK3-1, DIP2B, PGM3, B2M, PTHLH, MRTO4, TTLL11, GON4L, ARRDC3, BATF2, SP100, STX7, DBT, TNS2, SASH1, MCM5, IL20RB, WDR54, DNAJB5, TSKU, NBAS, CACUL1, MOB4, FGF23, FBXL5, KLHL12, UGP2, APMAP, TTLL5, RPSA, EREG, HERC5, NXF1, ZNF862, CRYZ, SLC25A43, PDE7A, TULP3, AREG, LAMC2, RESF1, UBE2W, BLOC1S6, ZBED8L, KIAA1143, CROT, FBXL4, RGS3, OAS2, TNPO1, ATXN10, ZNF24, KIAA0040, SS18L1, HLA-C, RBMS3, CDIP1, RBBP8, SMC6, MYH9, RIN2, DRAM2, FBN1, CDK19, ATP5F1D, ARB2A, NDUFB1, HAPSTR1, H2BC26, USP47, TES, ARHGEF5, ITGA2, HS6ST2, ACTR1A, UHMK1, MIMS2, RAG1, PDCD2L, CDC37L1, PRAG1, ACSL3, ZNF322, SYNJ2, AURKAIP1, DYRK1B, GSN, CSF3, NRBP2, CCL5, POU2F3, ZNF888, SMAP1, APH1A, GOLGA3, KANSL1L, SLC9A7, HSPA8, UBL3, SOBP, DSC3, TIPE1, PTPRA, ULK2, TMEM92, BBS4, SLC19A1, MXD4, HSDL1, SCPEP1, IP6K2, TRNAU1AP, NBR1, KLHDC2, TCTN3, NUP210L, SPHK1, CNP, SERINC5, PPP1R12A, ELF1, ZNF667, CWC27, SCRN3, HYAL1, FMNL2, CSNK1E, AGO1, TRIM5, FNTA, ARIH1, DENND10, MRPL30, GSDMD, BMAL1, CLN8, NUBPL, ACLY, SCFD1, CERT1, PNPT1, KPNA6, HAS3, KIF5B, MYL6, UFSP2, MAP2, ACAD11, CTSB, PAM, CIZ1, NAP1L4, RUNX1, USP38, ATP10A, PLEKHH1, FARSA, TMEM63A, FOXA1, IQGAP1, RAB5C, UBTD2, APPBP2, TOMM70, ARMCX3, IFI30, FAM20B, NAA25, ZNF19, DHX40, ADAMTS15, TRIP11, DOCK1, SIAH1, LRP11, H2BC12, PHLDB1, SEC22C, TSC22D3, MFAP5, AP1S3, CMTR1, MZT2B, SEC23A, TLR3, MYNN, CCNG2, UBE2H, FERMT2, TNPO2, PPP2R3A, RBBP9, RNF114, ISG20, B4GAT1, SESN1, SCD, RUBCN, SPICE1, CSDE1, SMIM13, RAB3GAP2, CALD1, PTK7, TMEM39A, CFLAR, JMJD7-PLA2G4B, NFKBIA, ZFAND2A, LDLR, SLC17A5, PAM16, RNF213, KIF3A, ZNF623, MAGED1, FZD7, MAN2A1, SLC25A36, KLHDC7B, TRIM14, PPEF2, IFIT5, REV1, MMP13, SNN, RAB11A, TMEM117, KDM6A, TRIM56, PHEX, PDCL, PTK2B, ZNF487, H3-3B, ZFTRAF1, KCNB1, FCGR2B, YTHDF3, ZNF616, ERCC6L2, SULF2, ZMYND8, DARS1, LMCD1, TMC5, FAM171B, BBS12, SEMA3A, ZNF420, TBC1D12, SHOC2, AJUBA, SPAG9, CSF2, PKHD1L1, H2AC17, GPALPP1, SLC30A9, MAN2B2, ELMOD2, CCND3, WTAP, RPL17, CELSR3, ITGAV, SLC66A3, SPRTN, TPBG, IMPA2, JTB, BAG1, SEC14L2, NUMA1, MARK3, H3C15, PRPSAP2, GLO1, LRATD1, SF1, EEF1A1, HGSNAT, NARF, RPL32, IDO1, STK25, RAB4A, ASH1L, ANKRD36, NEURL3, IFT70A, MCPH1, LPIN1, PLSCR2, GALC, RBM26, RABGGTB, EPC2, LAMTOR3, SPTLC3, PNRC1, TM9SF3, MARCHF6, YY1AP1, SMS, TYMP, NBPF8, GRINA, STK38L, SUCO, ZNF621, BMPR2, PPP1R3C, NUDT21, ARFGAP3, ZNF292, DRAM1, RBM27, TSG101, PTCH2, NADSYN1, ABCA1, CXCL5, LGALS9, IFT38, SIDT1, MAP3K2, XPC, ZNF555, PFKP, MACO1, CDV3, GRAMD4, SAP130, ZNF561, CITED4, KIAA0319L, PPIA, UBE2G1, WDR46, FAM219B, RACK1, SERBP1, TINCR, CDC20, DCUN1D4, IFIT1B, CSRP1, SEL1L, IPMK, GYG1, RPL21, TFPI2, ARHGAP21, DCP1A, UNC119B, RAD23A, MICALL1, RYBP, EIF4H, LY6E, DNAJC10, H3C2, COXFA4L3, OR1I1, SRSF11, UPRT, CTSC, ISY1-RAB43, CIT, SSR1, PSEN1, CTC1, CEBPG, MEAF6, SCAND3, H2AC14, PPP3CA, DLG1, ELOVL5, TMEM154, HERC6, GJB2, MSANTD3, XBP1, MAP3K7CL, PTPRK, THBS1, KCTD18, RCN1, DCP2, DBNL, COL5A2, ELF2, HIF1A, CEP97, ATG14, SNX18, OGFR, LMNA, ZNF354C, ZNF589, AK4, TMEM87B, SLC2A3, FUBP3, ST14, OSBPL8, DENR, ATP1B1, SLC6A8, STT3B, CCDC25, EVC, YPEL5, AGGF1, HOMER2, ERCC1, MRAS, SHFL, CHD2, ZNF813, IRX2, INIP, CTTNBP2NL, TBL1XR1, RMP64, TK2, CLTRN, HIRA, MPZL1, TMEM62, ZNF287, ARFIP1, MIB1, SCYL2, ZCCHC2, NAP1L1, MED15, CFH, KRT19, TPGS2, LURAP1L, TTLL3, PKM, SMURF2, RIF1, RPL27, FBL, PMS2, COL6A2, TTK, PGAM1, FHL3, PDCD1LG2, VMA21, AKR1B1, QRICH1, RHNO1, RPL23, FRMD6, FRYL, CBX1, SREK1, CEP68, NME2, CXADR, NUP98, ITSN1, CELF2, SLITRK6

Column: Table_6.xlsx-Supplemental_Table_S6-Unnamed_1
Genes (80): ELF1, ISG15, CSF1, PPM1K, NFKBIA, PMAIP1, PATL1, NOCT, PARP15, IRF1, CXCL2, HSPA1B, CCL5, TIMP1, CASP4, CASP10, PARP8, ANKLE2, KDM2A, B2M, HELZ2, TMEM106A, DNAJA1, PTGES3, HSPA1A, ZC3HAV1, DCP1A, DNAJB1, ETS2, TNFRSF10A, PLAUR, RPL15, RND3, TRIM26, SLC25A3, RIGI, C5orf63, CSRNP1, MPLKIP, IFIT2, IRF9, USP18, SELENOW, TFPI, HMGB1, NCOA7, ZC3H14, SOD2, TRAFD1, CNP, WARS1, TRIM69, HLA-A, RPL24, HSPA6, S1PR3, DNAJC7, CASP7, MT2A, SERPINH1, RNF19B, TMEM107, CFLAR, LDLR, IER2, AZI2, OGFR, PIGN, BAG1, FGF13, RPL29, TRIM38, OASL, PYGM, PCSK5, USP8, RNF213, RPS24, TENT5C, SOCS3

Column: Table_6.xlsx-Supplemental_Table_S6-Unnamed_3
Genes (356): TAPBP, NTRK2, PRR15, KLK10, NAMPT, TENT2, CD38, B3GNT2, TOGARAM2, C3, CTNNBL1, SEC11A, HEG1, ZFP36L1, XRCC5, TMEM134, RGS3, ZNF519, TNFSF13, ICAM4, PTPRS, RAD9A, SRGAP2, OR52K1, ENY2, OPTN, EDN1, GBP2, ADAM15, ACSL5, PRKCD, ABCD1, FAM228B, DLG4, RBM39, UBXN2A, ATF5, CNDP2, TJP1, PTPN11, IL7R, RPL34, IL4I1, CTSS, IL6, HDAC11, TBC1D1, GALNT16, BAK1, CASP1, STK24, LGMN, TCN2, EIF4B, FZD5, SLFN12, SUOX, SNX2, CNOT3, ZFP36, TNFSF14, ZMYND15, ITPRIP, SMARCA5, ZNF107, RBM7, LRRN4CL, USP28, ANXA2, TBC1D32, DCLRE1C, RIPK1, STYK1, DDX5, HEXD, KDM6B, TM2D3, CCL2, ICAM5, NFIX, INHBA, S100A10, TSEN15, RELL1, TCIRG1, SV2A, CD69, ASAH2, PIK3AP1, HOXD3, ACE2, PIGR, PCBP2, TTF2, TGM2, MFSD12, RELA, SPPL3, WASHC4, SERTM2, DAZAP2, SEC24D, IFRD1, CASZ1, NEDD4L, L2HGDH, C22orf39, ASPHD2, CLEC2D, ATRIP, STAT6, ELK4, TRADD, PCDH9, MOB1A, LSR, GTF2B, PAX2, SLC44A1, ARL5B, STPG1, NRG1, MUC1, TMX1, PPM1J, MARCKSL1, NFE2L3, CDC42EP3, MDGA1, GALNT3, CRYBG1, GLRX, DAPP1, PDP1, ARHGAP27, CAMK2D, AP5Z1, RNASET2, FCGBP, SAA2, MST1R, MSANTD3, RPL37A, FAS, APOL4, MT-ND3, SHC1, UBE2Z, BUB1, NAV3, RAB42, TACSTD2, IKBKE, FGF5, C4B, PCDH17, STX17, SACK1B, OR52A1, SMG7, C12orf43, CEACAM1, CKB, PPBP, RAB20, TNFSF15, PSMA2, NICN1, ADAMTS9, KCNS1, ZNF224, PTGER2, GPR37, MAGI2, NAPG, TINF2, CASP8, CLK3, GLI3, SERPING1, SALL1, CDKL2, CFB, ENTPD6, ANKIB1, LIN52, C4orf33, CCN4, PPA1, CBR1, ANGPTL1, TTC39B, PTX3, SLC8A2, TTLL9, C4A, FYTTD1, PLVAP, FRMD4B, ARAP2, BRIP1, USP15, C5AR2, MED13, CLIP3, ZNF600, CD74, PTGER4, ITM2B, JAK2, ZNF296, RPL28, TRIT1, MED9, RIMBP3C, PHLDA2, P3H1, LYSMD2, PIK3R3, USP25, OR4F17, C11orf71, RIPK2, HAL, SLC35B1, DNPEP, SLC2A12, ZFP64, PRRG4, LIFR, SYNE2, S1PR2, BAZ1A, MOB3C, TECR, ERAP1, ARL6IP6, SSTR2, TAPBPL, GBP6, ARMCX1, SLC16A4, PI4K2B, MED25, STAMBP, MYCBP2, PSPN, OVOL1, MCUB, PGAP2, GAREM1, CIITA, SREK1IP1, DLL1, EPS8, ATXN7, TLE4, BLOC1S3, PRSS23, BTN3A3, PDZK1IP1, PAK3, HNRNPA2B1, TEP1, PAN2, TFRC, OR10K1, SACK1E, SCIN, GSDMB, LAMA2, ARMC5, PKP4, ZNF620, IQCN, KCTD13, EPHA7, TRIB2, SLPI, THOC6, N4BP1, RNF149, SECISBP2L, ZC3H10, PLEKHN1, TMEM171, ABCA4, CRYAB, CEACAM6, UBD, FXYD5, TMEM268, IL22RA1, DDX52, UBE2F, SNX7, TGIF1, PABIR3, RAB19, SWT1, TMEM219, IL18BP, BCLAF1, ID4, STARD4, DCBLD1, VSIG10L, ANKRD30B, SH2B3, LIPG, BAZ2A, NUB1, RNF31, CLDN23, DENND5A, LAMA3, BRCA2, STIMATE, KYNU, MTMR11, BEST1, CYP21A2, RGS22, TNFSF18, BLZF1, PPDPF, SPATS2L, CCDC194, CDK18, RAB8B, TRPV2, STING1, B3GALNT1, MAFF, NUDCD1, SGK1, IRF6, RRBP1, TOR1B, F3, CAVIN2, AXL, OR5A2, TICAM1, DENND2D, EXOC3L1, CACNG8, MID1, PDXK, BIRC3, LGALS8, CD164, RCAN1, BRI3, SLC43A3, ACKR4

Column: Table_6.xlsx-Supplemental_Table_S6-Unnamed_4
Genes (1058): PPM1D, WDR1, USPL1, ASXL1, DCAF15, NPEPPS, ZNF654, STRN3, UFD1, USF2, MIER3, KMT2B, CTR9, PER2, RPS12, SUPT5H, ZNF777, MPHOSPH10, FHL2, MYG1, COL11A2, RPL38, ERICH3, ARHGAP12, TRPM4, RANGAP1, RBM24, CGGBP1, LGALS1, SLC33A1, SERTAD2, SIRT1, MCU, C5orf34, SAP30BP, MAK16, TRIM4, ZNF706, PAXIP1, TIGD1, MINPP1, LRCH1, SLC38A7, TAF5, ERRFI1, ARL4D, CWC22, FOXJ2, RABGAP1, NEIL2, PLEKHA1, TRPM7, RUFY2, C12orf76, BAMBI, PIBF1, GPHRA, RBM5, UGCG, CDC37L1, TRA2A, STAM, CRTAM, SLC35E3, PARP6, ASTN2, GTF2A1, CYLD, IPMK, TERF1, NFAT5, TERF2, NOAZFP, DERL1, AKIRIN2, BAG4, FRA10AC1, UBE2Q1, HMG20A, OR8H1, DCUN1D3, RAPGEF2, HSF5, KANSL1, TRIM11, POLH, FAM53C, RECK, CASP8AP2, SETD1A, RPL18, CCNE1, SELENOS, DNAJB11, RPS27L, ZNF143, CDC42SE1, GABARAP, NCKAP5L, HELZ, UBXN1, PLPBP, ERCC4, FOXO3, DDIT3, ARHGEF2, RPF2, ITGAE, RPL23A, GOLGA5, EPC1, ZFP2, GLS, UBC, ZCCHC10, RPAIN, CD63, CDR2, CCDC80, ZNF70, HEXA, BRCA1, ABHD17B, USF1, RNF216, YBX1, NKIRAS2, MPV17L2, RAB1A, PNRC1, REST, DAGLB, ISCU, TMEM11, C11orf58, ZNF200, THAP10, RNF115, TDRD12, PIKFYVE, DNAJC10, POLR1D, PURB, CDKN1B, ARID4B, RNMT, TOB2, ZNF408, SEC23B, TIAM2, STX5, AKT1S1, ZNF473, TMEM182, RP9, MRPL13, EP300, CRTC3, CERT1, FTH1, RTF1, AMOTL2, CLDN1, BRK1, POLD4, TRIM52, HCLS1, FGFR1, ANGPTL4, PCBP1, SS18L1, GOLGA1, CCDC62, NR2C1, UBN2, PRPF3, ATG2A, CDR2L, TARS1, TBC1D22B, FDXR, RSL1D1, ZFAND5, VHL, CHRNA5, THAP2, RSKR, DUSP5, ARID1B, GBF1, DCTD, BCL2L11, FNTA, UHRF2, PIP4P1, CAMLG, TCP1, PCLO, LRP1, SPEN, PARD6B, NR4A3, OR2M3, GTF2A2, GCC1, CTSL, TRAF4, SBDS, CEP104, CREBRF, TSPAN12, NEK7, LUC7L3, NABP1, DCTN5, PIP5K1A, NGRN, CEBPD, PSMA5, ABHD5, SNX3, ZC3H4, LMO4, ELF2, PAIP2, DNTTIP2, NDUFB4, CCN1, CPLX4, FAM241A, TFAP2C, GID4, ACTB, TRIB3, SPINDOC, KCTD2, ABI1, YY1AP1, ZC3H13, LTAP1, DNAJA2, DNHD1, CSK, ZBTB35, SMYD4, IFNA5, CCDC174, PRDM11, ZCCHC9, ADI1, SARAF, NBPF11, S100A5, PPIB, ZMYM5, IRF2BPL, DNASE1L2, CIC, LCOR, GOSR1, MBNL2, DCAF7, TPM4, SENP6, HSPA13, LIX1, ING5, AP1B1, RIOK1, PDRG1, BECN1, NUFIP1, YY1, ST3GAL2, CDV3, TPM2, KRABD5, PIGF, GFPT2, RAC1, ITPRID2, TBPL1, BBLN, SDC4, ZNF425, TERF2IP, GOLGA4, RPL35A, SSR4, FAM133B, ARPC5L, MDM2, MTA2, PSMB6, IPO13, NCBP3, CCN2, AMZ2, TIPARP, IST1, SH3BP5L, TAOK1, FSBP, EIF3G, TNFRSF10D, ALG2, PURA, LASP1NB, EGLN3, SMAD2, CDKN1A, SPRY4, OR14J1, ABHD3, C17orf75, EIF3F, PHTF2, ENTPD7, NUMB, WIPI2, CDK2AP2, GPCPD1, MRPL53, GOLPH3L, INTU, SUSD6, NSA2, ATP9B, KLF3, HMGCR, RPL10A, PTPN14, ANKRD1, RNF10, RBM27, ACTR6, ARHGDIA, NDRG1, RBM10, ZBTB11, HSPA4L, SAE1, CNNM4, GARRE1, PGAP1, EEF1A2, RPS16, FASN, FGFR1OP2, SF3A1, DERL2, BRAP, TUFT1, ABI2, ORC6, PRRC2B, CEP43, SLC60A2, SLMAP, XPO1, CEBPA, DGAT1, GSKIP, RGPD8, EAF1, MEF2A, MTMR10, BICD1, IKZF5, OTUD7B, FLNB, TSC22D1, CRIP1, ARPC4-TTLL3, HYCC2, ZNF282, RSF1, TUBG2, MTRFR, MAP3K1, MBIP, RPL22, RAB2B, TRIM8, XPNPEP3, GORAB, PITHD1, PEX26, B4GALNT2, FAM114A2, ELF3, RAB14, POLR1H, AGO3, PLK2, NKX2-5, SSR1, INSIG1, YTHDC1, PPME1, RAB34, SCAF1, VPS35, KDELR1, TXNDC11, NDEL1, NQO2, FBXO32, CLK4, JMJD1C, WDR45B, AVIL, ARL8A, POM121C, DSTN, KLHL24, MXD4, COG3, LDHAL6A, PIP5K1B, GZF1, CRELD2, MEX3B, ZNF383, MAP1LC3B, ZNF862, ETV3, CLDND1, CD200R1, ANKRD33B, POLR2H, SHOC2, UBE2I, KANSL1L, TEX14, DNAJB4, PPTC7, ANKRD13A, APPBP2, RPS2, LMTK2, TTBK2, ARRDC4, SPRING1, ADIPOR1, FKBP15, TUBG1, KDM4A, EIF4G2, GPR108, CCDC122, NDUFB11, UBR1, SUPV3L1, TGS1, PPP4R3A, TM2D2, PCNX4, TSC22D3, RPS19, SLC1A5, RBM42, TOP1, OSER1, GSTZ1, KRT10, LSM1, SLC25A25, PIWIL2, SUFU, ZNF436, APAF1, ZBTB39, NACA, AACS, RPS4X, STIP1, ANKEF1, SKI, TNKS2, CHD5, MYCL, PRTG, CA5B, PLEKHA3, CHMP4B, DCAF4L1, PSPH, SACK1G, CHD9, ZNF609, N4BP2L2, ATP6V1G1, NUAK1, RPL37, HSPBAP1, CNST, RPL6, BCL6, FBXO10, SUCO, JUND, ARID4A, RPL36A, POLR2A, RSPRY1, RPS9, SPTY2D1, ZCCHC3, DDIT4, ZPR1, ZNF557, ERN1, C15orf40, NSMCE3, HINFP, CACYBP, ZKSCAN2, CDC42EP2, LUC7L, HM13, ZFYVE1, NHERF1, NOXRED1, MINDY2, RBM17, RELT, GPX4, WTIP, CHD8, SULT1B1, CGRRF1, SERPINB6, ELL2, ACBD3, CBFB, ASH1L, SMURF2, HCCS, LLPH, DIDO1, CCNT2, EEF1G, HECA, SLC2A3, NAGK, RAB22A, FOXD1, ANKRD17, SEMA4C, HSPA1L, NPIPB6, NCKAP1, MKNK2, ANKRA2, EIF2AK3, EGFR, HDAC2, JMY, KDM3A, ULBP1, RMND5A, SNF8, POM121, POP7, MYH15, TLE1, KANSL2, MED30, ZIC5, RSBN1, RNF103, RPL13, PTP4A1, PAFAH1B2, NUP42, FICD, SHH, ABCC9, CCNL1, PRDM4, FBXW10, GPATCH3, PHF14, KLHL28, CYBA, HSP90AA1, GCC2, CSNK1D, FRAT1, CDK5R1, NUDT16, NBPF9, CHORDC1, ZNF558, HNRNPDL, AHCTF1, DBR1, PLEKHF2, SUCLA2, PMEPA1, ELOB, ZC3H11A, CCNG2, HES1, SNX18, CHST12, TRIB1, CDK9, RPS3, PLOD3, ATM, POP4, ZNF367, TSPAN14, MYLIP, TENT4B, C3orf38, RGS2, HEATR5B, ZNF471, MIER1, WTAP, RPS6KA5, RCOR1, ATP5PF, DPYSL2, PIM1, SETD5, TTC7B, CDC34, ABTB2, TBCA, FBXO48, COPS5, SESN2, TEPSIN, BTG2, RCC1, ITGB1BP2, C9orf78, SQSTM1, NOM1, SOS1, ZNF335, DLL4, EPG5, TUT7, DPF2, KHDRBS1, SARM1, FBXO22, OTUD3, RPL30, SEC63, FERMT3, PPP2CB, MKRN1, ZSWIM6, VEGFA, LARP6, ENGASE, TAF10, FXR1, TMEM128, PCSK7, PDIA3, SNIP1, BCAS3, SEC24A, UBE2O, FLCN, SAMD8, RPS3A, FGD6, RBM38, BSG, LRIG2, ZNF79, LTBP2, ADCY10, TVP23B, ACTRT3, ACOT4, SPCS1, TYW1B, CACTIN, NSD1, MRGBP, DUSP10, APBB2, PUS1, TBC1D9, VPS37B, ZNF746, PTAFR, MSL1, KLHL15, FRK, LPGAT1, HNRNPH3, C1QTNF6, SLC35A3, MXRA7, COX5A, EFCAB7, RGMB, PFKFB2, RPAP2, UQCRB, WDR13, TRAM1, DNAJB9, ACOX1, PIM2, PAPOLG, PCGF1, CCDC127, DDR2, HEXIM1, CCSAP, SDE2, SLTM, TRAPPC5, PPP2R5C, TBX2, CDC6, TMEM59, WDR26, CDC14A, GPX1, LRRIQ4, EMD, HSF1, STC2, PHF13, DNAJC16, NBEAL1, ZNF326, MIEF1, GOLGA8A, ULK1, ZNF592, HSPE1, ZNF638, SMNDC1, MAP7D2, SLC3A2, RNF44, NR4A2, RPL17-C18orf32, ARG2, MANF, TOMM34, IP6K2, FAM120AOS, ZNF174, HBP1, TAF1, SRGAP1, EIF3M, SRP68, EPS8L2, STAT3, TPD52L2, DCAF12, ALDOA, VAMP1, CCDC13, HNRNPR, COX6A1, CHD4, HNRNPK, GDI1, PDCD4, PDP2, ETS1, BANP, CLK1, LRP2BP, ZNF503, RGPD6, ITGA2B, SMARCAD1, EPOP, OSBP, PFDN2, TOLLIP, FBRS, TMEFF1, MICA, AVPI1, FAM194C, NINJ1, PRKAB1, DYNLL1, ZNF202, CRKL, RPS27, EFNA1, GPN1, USP22, MAPK10, CLPX, PELI1, YPEL2, KLHL18, STK38, LURAP1L, IQCB1, HIPK3, TET3, RLIM, RAB5A, GFPT1, PTGS2, RND1, RNF7, PPP2R1A, TPT1, SLU7, TCFL5, NGFR, CREBBP, KDM7A, TSC22D2, RYBP, S100A14, LRRC57, KCMF1, WDR82, SLF2, NCF2, HSPA5, GDF15, RPIA, HMGXB3, PGF, TSPYL2, REL, CFAP69, PPM1B, BTF3, ID2, ABL2, SAR1B, CSRP2, ME2, NPIPB9, PCDHA4, CHST3, ING1, JAG1, KIN, CPEB4, WDPCP, LARP4, KLHL12, RPS28, ASB7, LATS2, HSPB1, EPC2, KANK3, NUCB2, NDFIP1, ZNF765, CHTOP, PHLDA1, SLC43A2, ATF1, EAPP, SIX4, ARIH1, LZTS2, ZNF689, CCDC88A, RPL12, IQUB, TRIP11, SAMD12, ABCB1, GPATCH2, HOXB3, SH3GLB1, LCLAT1, SHISA9, PPHLN1, SMARCE1, DYNLRB1, TAF3, NUCB1, PSTPIP2, CDC42EP1, TLK2, FOXO3B, AGO2, NAA16, RPS10, RCOR3, POLR3D, HOXC13, USP53, DRAM1, INO80D, PIAS4, FOXO1, NFKBIE, ABRAXAS2, HOOK3, SEC11C, SOWAHC, GEM, INTS2, RGPD5, BCL10, P2RX4, TOR1AIP2, ACIN1, AGBL2, CSTB, GNA13, VASN, POLR2J, RLF, RMP64, MKKS, DUSP6, ANKRD9, AKAP17A, CNKSR3, NFIL3, TAX1BP1, RBM23, ZNF333, CWC25, FNBP4, NUAK2, MTO1, SLC41A1, SLC37A3, HYPK, AFF1, POLR1F, KIAA1191, ZBTB1, SPSB3, LAIR1, MAFG, TLL2, MARCHF5, SENP1, SLC35A5, CSRNP2, ZBTB6, DEDD2, TULP3, HECTD4, HEMK1, HAPSTR1, BZW2, TRIM23, CASS4, SLC25A38, P2RX3, RRM1, MATR3, INTS15, CHP1, KHDC4, ZNF546, AFTPH, FANCE, PDIA4, MARK3, SRSF2, FHIP2A, FAM184B, UNC5B, SELPLG, RTN3, HUNK, UBA2, DIPK2A, KAT7, HSPB8, PPIL4, CSGALNACT2, SLC25A33, UBAC2, PANK1, RNF150, UNC119, WBP2, NOPCHAP1, MYORG, WAC, RABGGTB, DNAJB2, SLC25A36, KMT2C, FBXL20, ULK2, OTUD1, KCNJ2, PRKAR1A, ZNF277, DUSP16, NBPF12, PUM2, NUTF2, ZNF500, RIT1, CLDN15, ALKBH1, DUSP7, CEP76, CBX4, RBM3, KRTCAP2, SNX1, TSLIG3C, MTF1, RSRP1, CUX1, LAPTM4A, RPS29, UTP6, EEF2, SLC38A2, RAB21, NCOA5, ZNF26, FOSB, SPR, DNAJB6, YWHAE, WEE1, C2CD3, KLHL42, RNF145, BAX, TRAPPC12, TFE3, SAMTOR, NRP2, NFKB1, NKAP, LRRC8A, SPRY2, PAF1, FIP1L1, METTL16, INO80B, SNAPC1, TG, HNRNPL, SHOX2
